Paper: PMC7294119
Source: Rummagene, which extracts columns of genes from supplementary tables. Genes are given as human symbols even where the study used another organism, and not in the table's order.

Column: JCMM-24-6472-s002.xlsx-mRNA-mRNA_ID; JCMM-24-6472-s002.xlsx-mRNA-Ensembl_ID
Caption: CHD that were differentially expressed between foetal and adult heart tissues (Table S1 and **S2**)  Table S2  Click here for additional data file
Genes (44): NFATC1, ERBB3, HEY1, PTPN11, SMAD1, GATA4, NFATC2, BMP4, BMP2, BMP10, SMYD1, FGF8, HAND2, MAPK1, FOXH1, TBX20, BMPR1A, BHLHE40, FOXA2, TBX5, NKX2-5, NFATC3, VEGFC, MEF2C, FGF10, PITX2, HAND1, GATA6, VEGFB, ISL1, TBX2, FOXC1, SRF, TBX1, VEGFA, SMAD4, SHH, BMPR2, NFATC4, HEY2, FOXC2, NOTCH1, CTNNB1, IRX4
